Paper: PMC6328607 (part 9 of 15)
Gene lists read by software from the paper's tables and supplementary files (Rummagene). Names were converted to human gene symbols, whatever the organism studied; row order is not kept.

Column: 41467_2018_7987_MOESM5_ESM.xlsx-Gene-Sets-Unnamed_435
Caption: (Weighted), and Metric for ranking genes (t Test). Values represent the False Discovery Rate (-log**2**)  Supplementary Data 2
Genes (17): HEXB, E2F2, JPH2, PSMD9, INCA1, SEPHS2, ITGA6, F3, SLC19A1, FRMPD4, PPEF1, CCNYL1, UBE2Z, MGLL, CEP72, SHFL, GALNT14

Column: 41467_2018_7987_MOESM5_ESM.xlsx-Gene-Sets-Unnamed_436
Caption: (Weighted), and Metric for ranking genes (t Test). Values represent the False Discovery Rate (-log**2**)  Supplementary Data 2
Genes (18): PPM1E, SERPINE1, AUNIP, TINAGL1, PSRC1, HIC2, SLC35E1, EPHA7, CBX3, E2F7, OR51V1, PDZD11, GALNT3, MGP, ARMCX1, ITGB1, FABP7, PHYHIPL

Column: 41467_2018_7987_MOESM5_ESM.xlsx-Gene-Sets-Unnamed_437
Caption: (Weighted), and Metric for ranking genes (t Test). Values represent the False Discovery Rate (-log**2**)  Supplementary Data 2
Genes (18): ANO3, SF3A3, H4C1, TSPAN2, PPP1R3D, MIA, GANC, RRAGB, EGFR, E2F8, SLC38A1, CCDC88A, FADS3, ITGB2, HYLS1, RCOR2, PDZD8, PTGER4

Column: 41467_2018_7987_MOESM5_ESM.xlsx-Gene-Sets-Unnamed_438
Caption: (Weighted), and Metric for ranking genes (t Test). Values represent the False Discovery Rate (-log**2**)  Supplementary Data 2
Genes (18): MICAL2, GDPD5, SLC39A8, FADS6, ITGB4, CNNM4, PRELP, EARS2, RRBP1, PTGS2, CCNG2, OR5H6, HIVEP3, COMMD2, GAS2L3, NFATC3, PDZD9, SF3B5

Column: 41467_2018_7987_MOESM5_ESM.xlsx-Gene-Sets-Unnamed_439
Caption: (Weighted), and Metric for ranking genes (t Test). Values represent the False Discovery Rate (-log**2**)  Supplementary Data 2
Genes (18): FARP2, EBNA1BP2, ITGB8, AK2, GAS6, PRKAR1B, SLC7A5, SH3BP4, CLYBL, SHMT1, HJURP, PPM1L, PGM3, SLC25A13, PDZD9, HACD3, MICB, NFKBIA

Column: 41467_2018_7987_MOESM5_ESM.xlsx-Gene-Sets-Unnamed_440
Caption: (Weighted), and Metric for ranking genes (t Test). Values represent the False Discovery Rate (-log**2**)  Supplementary Data 2
Genes (17): PYCR2, PIBF1, HLA-DRB1, ADI1, GATA3, HSDL1, SLBP, SLC7A7, ITPRIPL2, PRKAR2B, MME, SHQ1, PAQR4, NFIC, VOPP1, FAT4, PCDHB7

Column: 41467_2018_7987_MOESM5_ESM.xlsx-Gene-Sets-Unnamed_441
Caption: (Weighted), and Metric for ranking genes (t Test). Values represent the False Discovery Rate (-log**2**)  Supplementary Data 2
Genes (17): POLH, WLS, HMBS, IVD, GCAT, FBXL3, PRKG2, SLC11A2, PVR, ECT2, ISG20, BAIAP2, AIF1L, SLCO2B1, MMP7, BACE2, ADAMTS1

Column: 41467_2018_7987_MOESM5_ESM.xlsx-Gene-Sets-Unnamed_442
Caption: (Weighted), and Metric for ranking genes (t Test). Values represent the False Discovery Rate (-log**2**)  Supplementary Data 2
Genes (15): SMAD5, ZBP1, MSMO1, MRAP2, TGFB3, EDC3, DOK5, SLC2A1, MICALL1, GCNT1, HMGA1, JAG2, FBXO11, ORMDL1, PXDN

Column: 41467_2018_7987_MOESM5_ESM.xlsx-Gene-Sets-Unnamed_443
Caption: (Weighted), and Metric for ranking genes (t Test). Values represent the False Discovery Rate (-log**2**)  Supplementary Data 2
Genes (15): FBXO21, DKK3, USP45, NKX2-3, MSMB, SLC30A4, KLHL29, NTN4, TMEM183A, SMC5, QSER1, GGH, JDP2, HMGA2, ADAMTS9

Column: 41467_2018_7987_MOESM5_ESM.xlsx-Gene-Sets-Unnamed_444
Caption: (Weighted), and Metric for ranking genes (t Test). Values represent the False Discovery Rate (-log**2**)  Supplementary Data 2
Genes (15): SNAP25, RIDA, AJUBA, SORD, SLC35D1, CXCL5, MSX2, POLA2, PRB1, FBXO25, PRKCA, CCDC18, RAB23, GINS1, HMGB2

Column: 41467_2018_7987_MOESM5_ESM.xlsx-Gene-Sets-Unnamed_445
Caption: (Weighted), and Metric for ranking genes (t Test). Values represent the False Discovery Rate (-log**2**)  Supplementary Data 2
Genes (16): MT1X, STOX2, MOB1B, GINS2, MORN4, SNTB1, TNFAIP3, KCNH2, BNC1, MDK, JUND, RACGAP1, SLC35E4, EED, HMGB3, FCGR1A

Column: 41467_2018_7987_MOESM5_ESM.xlsx-Gene-Sets-Unnamed_446
Caption: (Weighted), and Metric for ranking genes (t Test). Values represent the False Discovery Rate (-log**2**)  Supplementary Data 2
Genes (15): GDF10, SYDE1, DNAAF5, EEF1D, HMGCLL1, SOCS1, KANK2, PRSS1, SLC4A4, TEAD4, ARHGEF28, GJA5, RAD18, MTHFD2, COL16A1

Column: 41467_2018_7987_MOESM5_ESM.xlsx-Gene-Sets-Unnamed_447
Caption: (Weighted), and Metric for ranking genes (t Test). Values represent the False Discovery Rate (-log**2**)  Supplementary Data 2
Genes (17): SLCO3A1, FGFBP1, GJC1, PIK3R6, RAD51, TUBB2B, INAFM1, EEF1E1, CXXC5, KCNG1, PEA15, MTUS1, HMGN2, MND1, PROS1, SOCS2, LRRC59

Column: 41467_2018_7987_MOESM5_ESM.xlsx-Gene-Sets-Unnamed_448
Caption: (Weighted), and Metric for ranking genes (t Test). Values represent the False Discovery Rate (-log**2**)  Supplementary Data 2
Genes (17): FJX1, FNIP1, PROS1, ARSG, SOCS3, KCNN4, C1GALT1, EFTUD2, APCDD1, RAD51AP1, SLK, GK2, MYCL, ARHGAP20, TOMM22, NETO2, HMMR

Column: 41467_2018_7987_MOESM5_ESM.xlsx-Gene-Sets-Unnamed_449
Caption: (Weighted), and Metric for ranking genes (t Test). Values represent the False Discovery Rate (-log**2**)  Supplementary Data 2
Genes (17): MYEOV, SOS1, RAD51C, HNRNPA1, JADE1, SMC2, KCNQ5, ING5, BCL6, PRRG1, C1orf198, EGFLAM, PCDH7, OR10T2, AMDHD2, FKBP1A, GKAP1

Column: 41467_2018_7987_MOESM5_ESM.xlsx-Gene-Sets-Unnamed_450
Caption: (Weighted), and Metric for ranking genes (t Test). Values represent the False Discovery Rate (-log**2**)  Supplementary Data 2
Genes (17): CCL13, KCTD4, SP100, MYL9, ENOX1, CCNYL1, PRRX1, EGLN3, SMC4, TNFRSF21, STARD4, JAG1, FKBP3, SMCHD1, GLDC, HOXA1, RAD51D

Column: 41467_2018_7987_MOESM5_ESM.xlsx-Gene-Sets-Unnamed_451
Caption: (Weighted), and Metric for ranking genes (t Test). Values represent the False Discovery Rate (-log**2**)  Supplementary Data 2
Genes (17): PRRX1, AUNIP, SPAG9, STEEP1, RASGRP3, FKBP5, PRELP, NAMPT, ZYX, RAD54B, EGR1, GLI2, PAM, GCNT4, KCTD6, AGFG2, SMOC1

Column: 41467_2018_7987_MOESM5_ESM.xlsx-Gene-Sets-Unnamed_452
Caption: (Weighted), and Metric for ranking genes (t Test). Values represent the False Discovery Rate (-log**2**)  Supplementary Data 2
Genes (16): GLIS2, RAPH1, EHD1, MAN1A1, SPN, HS3ST3B1, SH3PXD2B, NAP1L3, PRRX1, VRK1, TRMT10A, RBM6, KIAA0040, FKBP9, METTL9, HYLS1

Column: 41467_2018_7987_MOESM5_ESM.xlsx-Gene-Sets-Unnamed_453
Caption: (Weighted), and Metric for ranking genes (t Test). Values represent the False Discovery Rate (-log**2**)  Supplementary Data 2
Genes (18): GSE1, NAV1, SQLE, RBM7, ITPR2, GLMN, ALDH18A1, SLF1, NFATC3, PRRX2, EHD4, RASAL2, SNRNP40, LAMA5, RDH10, HSD17B6, FLNA, C5orf22

Column: 41467_2018_7987_MOESM5_ESM.xlsx-Gene-Sets-Unnamed_454
Caption: (Weighted), and Metric for ranking genes (t Test). Values represent the False Discovery Rate (-log**2**)  Supplementary Data 2
Genes (17): EIF2B2, MICAL3, PRPF40A, NIPAL4, SRC, FLNB, MARCKSL1, NCOA1, RBM7, GLS, MAP1A, HSD3B1, PTGES, RASSF7, OSTM1, SNRPA1, AK2

Column: 41467_2018_7987_MOESM5_ESM.xlsx-Gene-Sets-Unnamed_455
Caption: (Weighted), and Metric for ranking genes (t Test). Values represent the False Discovery Rate (-log**2**)  Supplementary Data 2
Genes (18): GLS2, SRD5A1, SYDE2, MRPS34, MATCAP2, MAB21L2, ILDR2, EIF2B3, NCOA7, PTGS2, PAQR4, RBBP7, HSP90B1, RBM8A, DNM1, FMO2, SNRPD1, EMC3

Column: 41467_2018_7987_MOESM5_ESM.xlsx-Gene-Sets-Unnamed_456
Caption: (Weighted), and Metric for ranking genes (t Test). Values represent the False Discovery Rate (-log**2**)  Supplementary Data 2
Genes (17): AGO2, SV2A, ALG12, COLGALT1, MTHFD1, RBM8A, AIF1L, SRF, SNRPD2, RBM10, KHDC4, PTGS2, NETO2, MSRB1, FMO3, HSPG2, NCOR2

Column: 41467_2018_7987_MOESM5_ESM.xlsx-Gene-Sets-Unnamed_457
Caption: (Weighted), and Metric for ranking genes (t Test). Values represent the False Discovery Rate (-log**2**)  Supplementary Data 2
Genes (18): MSMO1, SRP19, NEBL, ARFGEF3, SVIL, BMPR1B, HUS1, PTH2, COLEC12, RBM28, RBFOX2, GMNN, EIF2S1, SNRPD3, PROB1, H2AC15, NUDT12, FOLH1

Column: 41467_2018_7987_MOESM5_ESM.xlsx-Gene-Sets-Unnamed_458
Caption: (Weighted), and Metric for ranking genes (t Test). Values represent the False Discovery Rate (-log**2**)  Supplementary Data 2
Genes (17): MXRA7, ARSB, ADAMTS9, CASP6, FOS, HYI, PPP3CA, SSBP1, POPDC2, RCN2, ELOVL6, EIF3A, GMPPB, NFE2, RECQL4, PTN, SOD2

Column: 41467_2018_7987_MOESM5_ESM.xlsx-Gene-Sets-Unnamed_459
Caption: (Weighted), and Metric for ranking genes (t Test). Values represent the False Discovery Rate (-log**2**)  Supplementary Data 2
Genes (18): ADORA1, SLC25A4, RCN3, SORBS1, EIF3B, PTP4A3, MEAK7, FOSL2, HYOU1, ANK2, GNAQ, NPNT, CCDC18, TIAM2, NFIL3, CYRIA, ST13, RFC3

Column: 41467_2018_7987_MOESM5_ESM.xlsx-Gene-Sets-Unnamed_460
Caption: (Weighted), and Metric for ranking genes (t Test). Values represent the False Discovery Rate (-log**2**)  Supplementary Data 2
Genes (17): STAT1, GNG11, BNC1, EIF4A1, RFC4, S1PR1, ZCCHC24, KCP, LRP12, SPECC1, SIX4, FOXO3, ID4, KLF13, PTPRG, RCN3, NHS

Column: 41467_2018_7987_MOESM5_ESM.xlsx-Gene-Sets-Unnamed_461
Caption: (Weighted), and Metric for ranking genes (t Test). Values represent the False Discovery Rate (-log**2**)  Supplementary Data 2
Genes (17): KLF3, PRKAR2A, EIF4B, IDH2, FRMD4A, PBDC1, GREM1, CUTC, STAT4, SPP1, TEAD4, RFC5, PTPRG, SPINT2, GNPTAB, NKAIN4, TCF21

Column: 41467_2018_7987_MOESM5_ESM.xlsx-Gene-Sets-Unnamed_462
Caption: (Weighted), and Metric for ranking genes (t Test). Values represent the False Discovery Rate (-log**2**)  Supplementary Data 2
Genes (17): EIF4E, SQOR, NPTX1, CHST8, PTGFRN, LRRC59, IL2RB, STAT5A, CAP1, RFPL2, NECTIN3, IDI1, SEH1L, KLF8, FSCN1, NOD2, GNRHR

Column: 41467_2018_7987_MOESM5_ESM.xlsx-Gene-Sets-Unnamed_463
Caption: (Weighted), and Metric for ranking genes (t Test). Values represent the False Discovery Rate (-log**2**)  Supplementary Data 2
Genes (17): MRGPRF, TEAD3, PPFIA3, HOMER1, STAT5B, RFT1, NECTIN3, KLHL13, CDK2, PLAU, NOTCH1, FSTL1, GPR107, NETO2, EIF4E2, SRM, IFNA7

Column: 41467_2018_7987_MOESM5_ESM.xlsx-Gene-Sets-Unnamed_464
Caption: (Weighted), and Metric for ranking genes (t Test). Values represent the False Discovery Rate (-log**2**)  Supplementary Data 2
Genes (18): FSCN1, IFRD2, RHOF, ZDHHC1, PYGL, GPR108, RGS2, SEMA3A, SRSF1, NOTCH3, STIP1, ING5, KLHL23, TMEM39B, TMX4, FTCD, EIF4EBP1, FOXO3

Column: 41467_2018_7987_MOESM5_ESM.xlsx-Gene-Sets-Unnamed_465
Caption: (Weighted), and Metric for ranking genes (t Test). Values represent the False Discovery Rate (-log**2**)  Supplementary Data 2
Genes (17): TOM1L2, EIF4EBP1, RFC1, FUS, NAA38, RGS20, RHOT2, YAP1, EIF5, STK17B, ADGRG6, IGF2BP2, QPCT, CCDC68, SS18, KLHL4, HS6ST1

Column: 41467_2018_7987_MOESM5_ESM.xlsx-Gene-Sets-Unnamed_466
Caption: (Weighted), and Metric for ranking genes (t Test). Values represent the False Discovery Rate (-log**2**)  Supplementary Data 2
Genes (17): TAF1, RAB11FIP5, GPR153, ELP6, RGS21, SSRP1, RIMS2, HMGA2, BCAR3, ENO3, KLRC2, GPR161, NPR3, JAG1, ST7L, IGFBP3, EIF5A

Column: 41467_2018_7987_MOESM5_ESM.xlsx-Gene-Sets-Unnamed_467
Caption: (Weighted), and Metric for ranking genes (t Test). Values represent the False Discovery Rate (-log**2**)  Supplementary Data 2
Genes (17): FAM13C, RNASEH2A, RGS21, PHF21B, ZYX, TAF4B, STIP1, ZGRF1, RAB39B, ZNF620, KLRC3, CCDC71L, EIF5A2, ADGRG2, FXYD3, NR1D2, GJB2

Column: 41467_2018_7987_MOESM5_ESM.xlsx-Gene-Sets-Unnamed_468
Caption: (Weighted), and Metric for ranking genes (t Test). Values represent the False Discovery Rate (-log**2**)  Supplementary Data 2
Genes (17): GAB1, RGS22, IKZF4, CHORDC1, KLRK1, LPAR5, STMN1, TARS1, PLXDC2, NNAT, RAB3B, AHNAK2, EIF5B, VRK1, REEP3, RPL39L, NR3C1

Column: 41467_2018_7987_MOESM5_ESM.xlsx-Gene-Sets-Unnamed_469
Caption: (Weighted), and Metric for ranking genes (t Test). Values represent the False Discovery Rate (-log**2**)  Supplementary Data 2
Genes (18): FNDC4, AP1S2, SMOC2, ELAVL1, RRBP1, EIF3D, RGS22, ADGRV1, SLF1, SUZ12, TBX5, IL6ST, GABARAPL1, BOC, NRARP, NT5DC2, RAB3IL1, KRT15

Column: 41467_2018_7987_MOESM5_ESM.xlsx-Gene-Sets-Unnamed_470
Caption: (Weighted), and Metric for ranking genes (t Test). Values represent the False Discovery Rate (-log**2**)  Supplementary Data 2
Genes (17): RRM1, NRBP2, GPSM1, NIPAL4, TACC3, ELL2, ILK, ELOC, NUP107, CD1D, THAP12, KCNJ9, GADD45A, ANKRD2, KRT222, RASD1, RAB29

Column: 41467_2018_7987_MOESM5_ESM.xlsx-Gene-Sets-Unnamed_471
Caption: (Weighted), and Metric for ranking genes (t Test). Values represent the False Discovery Rate (-log**2**)  Supplementary Data 2
Genes (18): RRM2, TAF1D, HACL2, TINF2, ELOVL6, MASP1, NRP1, RBMS3, KRT4, GADD45B, BPHL, GRAMD2B, ILDR2, NEDD9, TCOF1, RGS3, SAMD9L, RABGAP1L

Column: 41467_2018_7987_MOESM5_ESM.xlsx-Gene-Sets-Unnamed_472
Caption: (Weighted), and Metric for ranking genes (t Test). Values represent the False Discovery Rate (-log**2**)  Supplementary Data 2
Genes (16): CA12, OBP2B, CD44, GAL3ST1, RGS3, TAGLN, EFNA5, MTHFD1, EME1, RTN1, ING3, GRK5, ECHDC3, KRT81, RADIL, NEU1

Column: 41467_2018_7987_MOESM5_ESM.xlsx-Gene-Sets-Unnamed_473
Caption: (Weighted), and Metric for ranking genes (t Test). Values represent the False Discovery Rate (-log**2**)  Supplementary Data 2
Genes (17): PDE1A, GRK6, INHA, OLFM4, GALK1, PMAIP1, RAP1GDS1, TES, SAE1, L2HGDH, TAGLN2, MORC4, EMG1, RGS4, RADIL, UBE2H, OSR2

Column: 41467_2018_7987_MOESM5_ESM.xlsx-Gene-Sets-Unnamed_474
Caption: (Weighted), and Metric for ranking genes (t Test). Values represent the False Discovery Rate (-log**2**)  Supplementary Data 2
Genes (16): ZNF296, INHBA, LAMA5, TALDO1, THRAP3, EML4, ELOVL4, SAMD1, EDIL3, H2AC15, GSTM5, GAS2L3, OSBPL10, RGS4, ASAH2, LURAP1L

Column: 41467_2018_7987_MOESM5_ESM.xlsx-Gene-Sets-Unnamed_475
Caption: (Weighted), and Metric for ranking genes (t Test). Values represent the False Discovery Rate (-log**2**)  Supplementary Data 2
Genes (15): RGS5, RAET1E, LAMB3, ATL1, TAMM41, OSBPL11, TIA1, EMP2, GTF2H2, ESRP2, ELOVL6, SELENOK, TSC22D1, SAMD4A, INSIG1

Column: 41467_2018_7987_MOESM5_ESM.xlsx-Gene-Sets-Unnamed_476
Caption: (Weighted), and Metric for ranking genes (t Test). Values represent the False Discovery Rate (-log**2**)  Supplementary Data 2
Genes (17): TIMP2, DAB2, TWIST2, RAMP3, GAS6, LAMC2, KLC4, ENC1, SAMHD1, SLC30A4, GTF3C5, NPNT, SACS, TARDBP, OSMR, IQCF1, ZNF428

Column: 41467_2018_7987_MOESM5_ESM.xlsx-Gene-Sets-Unnamed_477
Caption: (Weighted), and Metric for ranking genes (t Test). Values represent the False Discovery Rate (-log**2**)  Supplementary Data 2
Genes (16): LAPTM5, GTPBP6, TBL3, CDS1, SLC51A, ITPRIPL2, TKTL1, S1PR1, CERS4, ACSF2, IQGAP3, EXOG, SCARA3, SACS, RARB, GPSM2

Column: 41467_2018_7987_MOESM5_ESM.xlsx-Gene-Sets-Unnamed_478
Caption: (Weighted), and Metric for ranking genes (t Test). Values represent the False Discovery Rate (-log**2**)  Supplementary Data 2
Genes (17): TLR4, SCHIP1, TCERG1, RASA3, IDH3A, LAT2, PITX1, PRKAR2A, IRAK3, CCN1, OPN3, SACS, GGH, EPB41L2, OTOF, GTSE1, COL6A3

Column: 41467_2018_7987_MOESM5_ESM.xlsx-Gene-Sets-Unnamed_479
Caption: (Weighted), and Metric for ranking genes (t Test). Values represent the False Discovery Rate (-log**2**)  Supplementary Data 2
Genes (16): ITGB2, EPC1, RASA4, LDLR, SEH1L, TCF19, SCLY, GYS1, SACS, GJA1, TMF1, PARM1, GTF3C4, ZMYM6, PDE4B, SLC2A10

Column: 41467_2018_7987_MOESM5_ESM.xlsx-Gene-Sets-Unnamed_480
Caption: (Weighted), and Metric for ranking genes (t Test). Values represent the False Discovery Rate (-log**2**)  Supplementary Data 2
Genes (17): ITGB5, GKAP1, MYOM1, PAEP, SUGCT, EPHA2, TMX1, LDLRAD3, SRC, H2AX, CAVIN2, PALB2, TDP2, SACS, STX18, CDK2, RDH5

Column: 41467_2018_7987_MOESM5_ESM.xlsx-Gene-Sets-Unnamed_481
Caption: (Weighted), and Metric for ranking genes (t Test). Values represent the False Discovery Rate (-log**2**)  Supplementary Data 2
Genes (17): FSCN1, PALM2AKAP2, FBXO31, ITPR1, REPIN1, GLIS2, ZBTB7C, DAB2, ARHGDIB, TNF, EPHB2, TES, LFNG, SACS, SEC22C, GBP7, H2AZ1

Column: 41467_2018_7987_MOESM5_ESM.xlsx-Gene-Sets-Unnamed_482
Caption: (Weighted), and Metric for ranking genes (t Test). Values represent the False Discovery Rate (-log**2**)  Supplementary Data 2
Genes (17): ERGIC2, KIFC2, IVD, TUBA1C, TNF, SFRP1, TFDP1, SEC24A, MED22, PALMD, GLIS3, ADAMTS9, PCDHGA11, RFTN2, HABP4, LGALS7, NAA38

Column: 41467_2018_7987_MOESM5_ESM.xlsx-Gene-Sets-Unnamed_483
Caption: (Weighted), and Metric for ranking genes (t Test). Values represent the False Discovery Rate (-log**2**)  Supplementary Data 2
Genes (16): VAMP5, LIMA1, NUP43, HBB, UCHL3, ELP6, NR4A2, ESCO2, SERPINE1, TFRC, PANX1, SFRP2, FST, TNF, RFTN2, IVNS1ABP

Column: 41467_2018_7987_MOESM5_ESM.xlsx-Gene-Sets-Unnamed_484
Caption: (Weighted), and Metric for ranking genes (t Test). Values represent the False Discovery Rate (-log**2**)  Supplementary Data 2
Genes (16): HCK, LLGL2, ESPL1, TGIF1, ENPP2, GLS, SERPINE2, SFRP2, PTCH2, EFHC1, ZGRF1, PAPPA, RGMA, ZW10, JAK2, GFRA4

Column: 41467_2018_7987_MOESM5_ESM.xlsx-Gene-Sets-Unnamed_485
Caption: (Weighted), and Metric for ranking genes (t Test). Values represent the False Discovery Rate (-log**2**)  Supplementary Data 2
Genes (17): BACE1, PAPSS2, PCDHGA1, JPH1, NUP35, RGS2, THBD, SERPINH1, COLGALT1, CORO6, ETNK1, TNFRSF11A, LMNB1, PLPP5, HDAC7, FRZB, NNAT

Column: 41467_2018_7987_MOESM5_ESM.xlsx-Gene-Sets-Unnamed_486
Caption: (Weighted), and Metric for ranking genes (t Test). Values represent the False Discovery Rate (-log**2**)  Supplementary Data 2
Genes (16): KAT2B, LNPEP, ETS1, MBOAT7, SERTAD4, SELENBP1, RGS4, THBS1, NT5DC2, COL18A1, FRZB, PARD6G, SEMA3C, XPO1, HEG1, TNFRSF11B

Column: 41467_2018_7987_MOESM5_ESM.xlsx-Gene-Sets-Unnamed_487
Caption: (Weighted), and Metric for ranking genes (t Test). Values represent the False Discovery Rate (-log**2**)  Supplementary Data 2
Genes (16): ZNHIT3, POPDC1, GMDS, SFRP4, SETD3, NUP107, ALYREF, TARBP1, RHD, KLHL41, HELLS, PNOC, ITIH5, TNFRSF14, ETV5, PCDHB10

Column: 41467_2018_7987_MOESM5_ESM.xlsx-Gene-Sets-Unnamed_488
Caption: (Weighted), and Metric for ranking genes (t Test). Values represent the False Discovery Rate (-log**2**)  Supplementary Data 2
Genes (16): ETV1, TINF2, PCDHB12, RHOJ, TUSC3, EXO1, CIRSR, TNFRSF1B, SLC5A3, THY1, KCNK1, GMFB, DSN1, SERPINA3, HES2, SFRP1

Column: 41467_2018_7987_MOESM5_ESM.xlsx-Gene-Sets-Unnamed_489
Caption: (Weighted), and Metric for ranking genes (t Test). Values represent the False Discovery Rate (-log**2**)  Supplementary Data 2
Genes (16): EXOC6, TRA2B, GNAI1, CLCN5, RHOJ, KCNT2, TNFRSF4, TRO, WNT2B, SDCBP2, EFNA5, TIMELESS, ADAMTS15, HEXB, SLC5A4, PCDHB14

Column: 41467_2018_7987_MOESM5_ESM.xlsx-Gene-Sets-Unnamed_490
Caption: (Weighted), and Metric for ranking genes (t Test). Values represent the False Discovery Rate (-log**2**)  Supplementary Data 2
Genes (15): TIMM23, TMEM150A, PCDHB15, EXOSC10, KCTD14, SCAF11, SLC5A4, EXOSC8, TBC1D2B, TNFSF10, LAPTM4A, RNF130, TRIP13, HIC2, RAP1GDS1

Column: 41467_2018_7987_MOESM5_ESM.xlsx-Gene-Sets-Unnamed_491
Caption: (Weighted), and Metric for ranking genes (t Test). Values represent the False Discovery Rate (-log**2**)  Supplementary Data 2
Genes (16): RNF130, EXOSC2, FAM110B, TMEM97, SFXN1, SLC5A5, ZNF296, PCDHGA1, TIMM8A, TNFSF10, EGR2, H4C3, GPC3, PHYHIP, IL31RA, KCTD15

Column: 41467_2018_7987_MOESM5_ESM.xlsx-Gene-Sets-Unnamed_492
Caption: (Weighted), and Metric for ranking genes (t Test). Values represent the False Discovery Rate (-log**2**)  Supplementary Data 2
Genes (15): NAGLU, DPYSL3, TIMP1, RORB, GPHN, ESRP2, KDELR1, PCDHGC3, MAGOHB, SLC5A5, ATG10, SFXN2, HLA-DRB1, SARDH, EXOSC3

Column: 41467_2018_7987_MOESM5_ESM.xlsx-Gene-Sets-Unnamed_493
Caption: (Weighted), and Metric for ranking genes (t Test). Values represent the False Discovery Rate (-log**2**)  Supplementary Data 2
Genes (16): TPI1, TIPIN, MOB3B, SDC1, HMBS, SGCD, FFAR4, MPV17L, SLC5A6, PIGA, PDE4B, RTP4, KAT6B, KDELR2, ZNF428, EXOSC8

Column: 41467_2018_7987_MOESM5_ESM.xlsx-Gene-Sets-Unnamed_494
Caption: (Weighted), and Metric for ranking genes (t Test). Values represent the False Discovery Rate (-log**2**)  Supplementary Data 2
Genes (16): ARHGEF26, TK1, GPT2, PDE4D, HMGA1, FAM168B, BEX3, EXOSC9, SMC3, KDELR3, ADCY9, TPST2, RUNX3, CNOT9, TENT5B, CDS1

Column: 41467_2018_7987_MOESM5_ESM.xlsx-Gene-Sets-Unnamed_495
Caption: (Weighted), and Metric for ranking genes (t Test). Values represent the False Discovery Rate (-log**2**)  Supplementary Data 2
Genes (16): LFNG, KHDRBS3, ARHGEF10L, DNAJC10, S100A4, HMGA2, PDE7B, GPX3, SMC4, TRAFD1, EXPH5, TGFB2, SGO2, RAP2B, TMEM176A, CCN1

Column: 41467_2018_7987_MOESM5_ESM.xlsx-Gene-Sets-Unnamed_496
Caption: (Weighted), and Metric for ranking genes (t Test). Values represent the False Discovery Rate (-log**2**)  Supplementary Data 2
Genes (16): GRB10, SRGAP3, HMGB2, TRAT1, PDE4B, RIN2, SH2D4A, EXT1, PDGFRL, KIAA0040, SMC4, CEP192, LRRC19, S100G, TMEM176B, TXNDC2

Column: 41467_2018_7987_MOESM5_ESM.xlsx-Gene-Sets-Unnamed_497
Caption: (Weighted), and Metric for ranking genes (t Test). Values represent the False Discovery Rate (-log**2**)  Supplementary Data 2
Genes (16): PDK4, SYT13, TMEM97, HMGB3, EZH2, CHST3, SOX5, TRH, ERC2, SMC5, SH2D5, GRPEL2, S1PR1, CMPK2, PALB2, PCLAF

Column: 41467_2018_7987_MOESM5_ESM.xlsx-Gene-Sets-Unnamed_498
Caption: (Weighted), and Metric for ranking genes (t Test). Values represent the False Discovery Rate (-log**2**)  Supplementary Data 2
Genes (16): HMGCLL1, SEC23A, KRT7, TRIM21, GARRE1, MOXD1, MMP19, SH3RF1, GSN, F3, SAT1, SMC5, ZBTB7C, TMPO, FXN, PDLIM5

Column: 41467_2018_7987_MOESM5_ESM.xlsx-Gene-Sets-Unnamed_499
Caption: (Weighted), and Metric for ranking genes (t Test). Values represent the False Discovery Rate (-log**2**)  Supplementary Data 2
Genes (16): DPP7, GSTA1, VWA8, SH3TC1, TMSB4X, FADS1, GLI2, PDZD2, TRIM37, TUBA1C, SHFL, SMC6, SCARA3, CDK6, HMGN2, MAP1LC3B

Column: 41467_2018_7987_MOESM5_ESM.xlsx-Gene-Sets-Unnamed_500
Caption: (Weighted), and Metric for ranking genes (t Test). Values represent the False Discovery Rate (-log**2**)  Supplementary Data 2
Genes (16): SLC39A14, CBX3, TRIM39, SCML2, TNC, H4C16, SHB, NUP43, HMMR, ABCC5, GSTA2, SOCS2, AGBL3, PDZK1IP1, MTCL1, BPTF

Column: 41467_2018_7987_MOESM5_ESM.xlsx-Gene-Sets-Unnamed_501
Caption: (Weighted), and Metric for ranking genes (t Test). Values represent the False Discovery Rate (-log**2**)  Supplementary Data 2
Genes (16): SDC3, TNFAIP3, RCOR2, BNC2, HNRNPA1, SOCS3, UBALD2, RANBP1, SHCBP1, TSPYL1, ABR, MYORG, ADCY1, ZW10, PEG10, GSTM2

Column: 41467_2018_7987_MOESM5_ESM.xlsx-Gene-Sets-Unnamed_502
Caption: (Weighted), and Metric for ranking genes (t Test). Values represent the False Discovery Rate (-log**2**)  Supplementary Data 2
Genes (16): TNK2, GSTM5, HOXA1, SOCS3, SEMA5A, CAV1, FAM107B, PELI1, DIS3, OR5H6, UAP1L1, NUP35, FOXF1, SHMT2, TTK, G2E3

Column: 41467_2018_7987_MOESM5_ESM.xlsx-Gene-Sets-Unnamed_503
Caption: (Weighted), and Metric for ranking genes (t Test). Values represent the False Discovery Rate (-log**2**)  Supplementary Data 2
Genes (16): SIM2, SEMA7A, PGM3, IL13RA1, PGA3, TNNT2, AAAS, SOCS4, RIC1, FAM111A, AGFG2, TTN, SLC19A2, GTPBP4, XPO1, SMOC2

Column: 41467_2018_7987_MOESM5_ESM.xlsx-Gene-Sets-Unnamed_504
Caption: (Weighted), and Metric for ranking genes (t Test). Values represent the False Discovery Rate (-log**2**)  Supplementary Data 2
Genes (13): GADD45B, CIP2A, SOCS4, FAM111B, PGBD5, ADI1, ZNHIT3, MYBL1, EPM2A, SKP2, HS3ST3B1, TOM1L1, TXK

Column: 41467_2018_7987_MOESM5_ESM.xlsx-Gene-Sets-Unnamed_505
Caption: (Weighted), and Metric for ranking genes (t Test). Values represent the False Discovery Rate (-log**2**)  Supplementary Data 2
Genes (15): GNPDA1, SLC16A6, BAIAP2, DSN1, TOMM40, HSD17B6, WDR77, USF3, TXN, SMARCA1, SESN3, IGSF9B, SOCS5, CPQ, METTL21A

Column: 41467_2018_7987_MOESM5_ESM.xlsx-Gene-Sets-Unnamed_506
Caption: (Weighted), and Metric for ranking genes (t Test). Values represent the False Discovery Rate (-log**2**)  Supplementary Data 2
Genes (15): TMEM185B, SETBP1, ADAMTS5, SESN3, CLCN5, HLA-DMA, PGF, TXNRD1, MICALL1, TXNDC16, KIF11, HSD3B1, SLC1A4, SRSF10, TOMM70

Column: 41467_2018_7987_MOESM5_ESM.xlsx-Gene-Sets-Unnamed_507
Caption: (Weighted), and Metric for ranking genes (t Test). Values represent the False Discovery Rate (-log**2**)  Supplementary Data 2
Genes (15): TMEM183A, SGK1, SLC20A1, SRSF10, THBS3, FAM120AOS, TMEM255A, STARD4, KIF14, TOP2A, HSP90B1, UBE2N, PGM2L1, CTNS, EXOSC8

Column: 41467_2018_7987_MOESM5_ESM.xlsx-Gene-Sets-Unnamed_508
Caption: (Weighted), and Metric for ranking genes (t Test). Values represent the False Discovery Rate (-log**2**)  Supplementary Data 2
Genes (14): KIF15, TOPBP1, HSPG2, HAUS6, TMEM97, WDR76, GPR75, PHLDA2, SH3BGRL3, SLC25A15, RIDA, UCK2, SRSF11, PAPSS2

Column: 41467_2018_7987_MOESM5_ESM.xlsx-Gene-Sets-Unnamed_509
Caption: (Weighted), and Metric for ranking genes (t Test). Values represent the False Discovery Rate (-log**2**)  Supplementary Data 2
Genes (15): KIF18B, HUS1, DLG5, HLA-A, ULK2, PHLDB2, MAGOHB, SLC25A25, TP53, FAM3C, SHROOM2, SH3GL3, SRSF8, TNFAIP3, PTPRM

Column: 41467_2018_7987_MOESM5_ESM.xlsx-Gene-Sets-Unnamed_510
Caption: (Weighted), and Metric for ranking genes (t Test). Values represent the False Discovery Rate (-log**2**)  Supplementary Data 2
Genes (16): TPI1, LONRF3, PI3, CCDC159, MGME1, PIGA, SHROOM1, DNAAF5, KIF20A, ULK4, SRSF9, MTFR2, HYI, RBPMS, SLC35B4, POPDC3

Column: 41467_2018_7987_MOESM5_ESM.xlsx-Gene-Sets-Unnamed_511
Caption: (Weighted), and Metric for ranking genes (t Test). Values represent the False Discovery Rate (-log**2**)  Supplementary Data 2
Genes (17): TRIO, PAWR, GSAP, LOX, HBEGF, PIMREG, TUBB2B, TRAF3, KIF20B, SRSF9, SLC44A2, FAM168B, UPP1, FRAT2, SIX1, PID1, HYOU1

Column: 41467_2018_7987_MOESM5_ESM.xlsx-Gene-Sets-Unnamed_512
Caption: (Weighted), and Metric for ranking genes (t Test). Values represent the False Discovery Rate (-log**2**)  Supplementary Data 2
Genes (17): HDAC11, URB2, C1GALT1, MTMR10, PKIB, LFNG, KIF23, FAM76B, SLC45A3, LOXL1, ID4, DGAT2, SIX1, OXTR, TRIM59, SSUH2, GPC1

Column: 41467_2018_7987_MOESM5_ESM.xlsx-Gene-Sets-Unnamed_513
Caption: (Weighted), and Metric for ranking genes (t Test). Values represent the False Discovery Rate (-log**2**)  Supplementary Data 2
Genes (15): PKP1, TRIP13, USP15, CEP192, IDH2, CHCHD4, HEXB, OR10T2, KIF2C, SLC7A1, PRXL2C, SIX1, RIMKLA, LPGAT1, RTN4R

Column: 41467_2018_7987_MOESM5_ESM.xlsx-Gene-Sets-Unnamed_514
Caption: (Weighted), and Metric for ranking genes (t Test). Values represent the False Discovery Rate (-log**2**)  Supplementary Data 2
Genes (15): PLA2G2A, IDI1, LMBR1, CMPK2, HIPK3, LMO7, VAMP4, DNM1, LPIN1, RIMKLB, KIF4A, EMILIN1, SLC14A1, TTC27, SLC7A11

Column: 41467_2018_7987_MOESM5_ESM.xlsx-Gene-Sets-Unnamed_515
Caption: (Weighted), and Metric for ranking genes (t Test). Values represent the False Discovery Rate (-log**2**)  Supplementary Data 2
Genes (16): ALDH1A1, SLC14A1, KLHDC1, SACK1D, VAMP5, LRP1, ABCA6, PLA2G5, STARD4, NSD2, IFNA7, FXN, APOL2, H2AC7, TTK, SLIT2

Column: 41467_2018_7987_MOESM5_ESM.xlsx-Gene-Sets-Unnamed_516
Caption: (Weighted), and Metric for ranking genes (t Test). Values represent the False Discovery Rate (-log**2**)  Supplementary Data 2
Genes (14): SMARCA1, LRP5, KLHDC10, TUBB6, AGAP1, PLCE1, STEEP1, CDCA4, VEGFA, IFRD2, CIBAR1, LAMC1, H2BC21, CDK6

Column: 41467_2018_7987_MOESM5_ESM.xlsx-Gene-Sets-Unnamed_517
Caption: (Weighted), and Metric for ranking genes (t Test). Values represent the False Discovery Rate (-log**2**)  Supplementary Data 2
Genes (16): IGF2BP2, SMC2, SLC49A4, TUBG1, ZNF703, DTX4, SLC24A3, HMGB2, VIM, METTL9, BICRAL, TSLIG3A, LRP8, CFAP20DC, PLCH1, KLHL7

Column: 41467_2018_7987_MOESM5_ESM.xlsx-Gene-Sets-Unnamed_518
Caption: (Weighted), and Metric for ranking genes (t Test). Values represent the False Discovery Rate (-log**2**)  Supplementary Data 2
Genes (16): IGFBP3, SMC4, TGM2, KLK2, HMGB2, FANCA, STARD4, SLC25A45, ZDHHC14, C5orf22, G2E3, PAPLN, CRMP1, TXN, WAC, PLD1
